Paper: PMC8815383
Source: Rummagene, which extracts columns of genes from supplementary tables. Genes are given as human symbols even where the study used another organism, and not in the table's order.

Column: 11684_2021_914_MOESM2_ESM.xls-TableS1-Table_S1_The_neutralizing_antibodies_nAbs_titers_in_serum_samples_of_12_volunteers_that_were_followed-up_for_one_year
Caption: Supplementary material, approximately 28 KB
Genes (8): DDX53, PRSS50, ID1, CTCFL, LUZP4, ACRBP, SPA17, KNL1
